Paper: PMC5868809
Source: Rummagene, which extracts columns of genes from supplementary tables. Genes are given as human symbols even where the study used another organism, and not in the table's order.

Column: pone.0194661.s009.docx-0-Target_Gene
Caption: #2 (Dharmacon) was used as a control. The siRNA oligonucleotides used are listed in **S2 Table**  siRNA oligos used in knock-down experiments.(DOCX)  Click here for additional data file
Genes (14): HDAC8, HDAC3, HDAC2, HDAC5, HDAC6, HDAC11, NR1H2, HDAC4, HDAC7, HDAC10, NR1H3, GAPDH, HDAC1, HDAC9

Column: pone.0194661.s010.docx-0-Gene
Caption: TaqMan Fast Advanced Master Mix (Applied Biosystems) and TaqMan gene expression assays (Applied Biosystems, **S3 Table**)  Gene expression assays for real time PCR.(DOCX)  Click here for additional data file
Genes (17): HDAC2, NR1H2, HDAC7, HDAC8, HDAC3, HDAC1, HDAC5, HDAC10, ABCA1, NR1H3, HDAC11, GAPDH, HDAC6, RPL13, APOE, HDAC9, HDAC4
